Gene lists read by software from the paper's tables and supplementary files (Rummagene). Names were converted to human gene symbols, whatever the organism studied; row order is not kept.

Genes (5): FOXO1, ATF4, HAND2, YWHAZ, PRL
Column: JCMM-29-e70821-s001.docx-1-Primer_List

Paper: PMC12439679
